Paper: PMC12119781
Source: Rummagene, which extracts columns of genes from supplementary tables. Genes are given as human symbols even where the study used another organism, and not in the table's order.

Column: 13577_2025_1242_MOESM1_ESM.docx-1-Gene_symbol
Genes (13): BAX NECTIN4 CCND1 CDH1 PRAME VIM MLANA SOX10 PMEL ERBB3 TERT MCL1 BCL2

Column: 13577_2025_1242_MOESM1_ESM.docx-2-Symbol
Genes (55): DIS3 FANCA CUL4A BCL2L2 ATRX FLT3 MSH3 PRDM1 SETD2 NOTCH3 RET AURKA CSF1R BRIP1 RNF43 KMT2D MAP2K4 INPP4B PARP1 AURKB FGFR4 RICTOR HSD3B1 PMS2 GRM3 MST1R EGFR BARD1 PDCD1 RAD51C NOTCH2 PTCH1 PDCD1LG2 TEK APC TNFRSF14 ALK AR ID3 NBN BTG2 KDM5A CHEK1 ATR ERBB2 MSH2 TP53 HNF1A IRS2 ASXL1 MYCL MAP3K1 CDH1 BRCA2 BRCA1
